Paper: PMC9427046
Source: Rummagene, which extracts columns of genes from supplementary tables. Genes are given as human symbols even where the study used another organism, and not in the table's order.

Column: KADI_11_2111053.nxml--Rank
Caption: that control up-regulate genes involved in lipid biosynthesis were also identified (Figure 6b and **Table 4**)  Top 12 TFs that regulate lipid biosynthesis as identified by ChEA3MLXIPLPPARGSREBF1NR1H4ZBED3NR1I2CEBPAHNF4AARARID3CSREBF2NR1H3
Genes (33): ZNF367, FOS, ETV4, PRMT3, PPARG, MEOX1, SNAPC5, GTF3A, EGR2, CHCHD3, MEOX2, FOXM1, TFDP1, GATA1, FOSL2, MLX, HMGA2, PREB, JUN, PRRX1, CSRNP1, E2F1, PA2G4, ZNF469, NFIL3, MYBL2, CEBPG, NR4A3, TWIST2, SNAI1, E2F7, ZNF511, CENPA

Column: KADI_11_2111053.nxml--Unnamed_5
Genes (31): SP100, HMGA2, SPI1, CENPA, NR2F6, NFIL3, MTERF3, E2F7, CEBPG, IRF8, IRF7, PREB, TFEC, IRF5, DNMT1, BATF2, ZNF511, PRMT3, IRF9, ESRRA, MYBL2, IRF1, FOSB, E2F1, ZNF367, SNAPC5, SP110, BATF3, PPARG, PA2G4, EGR2

Column: KADI_11_2111053.nxml--TFs
Genes (12): NR1H4, SREBF2, NR1I2, ZBED3, NR1H3, HNF4A, PPARG, AR, MLXIPL, SREBF1, CEBPA, ARID3C
